Paper: PMC7950285
Source: Rummagene, which extracts columns of genes from supplementary tables. Genes are given as human symbols even where the study used another organism, and not in the table's order.

Column: aging-13-202696-s002.xls-Supplementary_Table_S1-Supplementary_Table_1_Raw_data_of_hierarchical_clustering_analysis_heatmap_Each_value_is_represented_as_log2_FPKM_1
Caption: trunk fibroblasts were classified into different clusters beyond individual differences (Supplementary Figure 2A and **Supplementary Table 1**)
Genes (956): A4GALT, ABAT, ABHD14A-ACY1, ABI3BP, ACAN, ACE, ACP5, ACTA2, ACTC1, ADA, ADA2, ADAM12, ADAMTS1, ADAMTS5, ADAMTSL4, ADARB1, ADCY4, ADH1B, ADM2, ADRA1D, ADRA2A, AEBP1, AFF3, AKAP12, AKR1C1, AKR1C2, AKR1C3, ALDH1A1, ALDH1B1, ALPL, AMIGO2, AMZ1, ANG, ANGPTL1, ANGPTL2, ANGPTL4, ANKH, ANKRD1, ANKRD33B, ANKRD37, ANLN, ANO1, AP1S2, APBA2, APBB1IP, APCDD1, APLP1, APOBEC3B, APOBEC3C, APOC1, APOD, APOL3, AQP1, ARHGAP18, ARHGAP29, ARL4C, ARRDC4, ARSB, ASF1B, ASPN, ATF3, ATP10A, ATP1B1, ATP2A3, ATP2B1, ATP5MF-PTCD1, AURKA, AURKB, AXIN2, BAALC, BAIAP2L2, BAMBI, BDKRB1, BDKRB2, BEX1, BEX4, BGN, BIRC5, BMP4, BMP6, BST2, BUB1, C10orf105, C11orf96, C1QTNF3, C1QTNF5, C1QTNF6, C1R, C1S, C1orf115, C2, C3, C3orf80, CACNB4, CADM1, CADPS, CALHM6, CAMK2N1, CARD16, CASP1, CASS4, CAV1, CAVIN2, CBS, CCDC102B, CCDC188, CCDC8, CCIN, CCL2, CCN2, CCN3, CCN4, CCN5, CCNB1, CCNB2, CCND1, CD36, CD4, CD40, CD74, CD82, CD9, CDA, CDC20, CDCA3, CDCA7L, CDCA8, CDH13, CDH2, CDH4, CDH6, CDH8, CDK1, CDK15, CDKN3, CDO1, CDON, CEBPD, CELF2, CENPA, CENPM, CENPV, CEP55, CERS4, CFD, CFH, CGREF1, CH25H, CHAC1, CHI3L1, CHRM2, CHST15, CILP2, CKB, CLDN11, CLDN23, CLEC14A, CLEC3B, CLIC3, CLMB, CLU, CMKLR1, CNKSR3, CNN1, CNTN3, COBLL1, COL11A1, COL12A1, COL13A1, COL15A1, COL16A1, COL18A1, COL23A1, COL3A1, COL4A1, COL4A2, COL4A5, COL5A3, COL7A1, COL8A1, COL8A2, COLEC12, COMMD3-BMI1, COMP, CORIN, COTL1, COXFA4L2, CPA4, CPE, CPNE7, CPXM2, CRIP1, CRIP2, CRLF1, CSDC2, CSF2RB, CSRP2, CSTA, CTSB, CTSC, CTSF, CTSH, CTSK, CX3CR1, CXCL1, CXCL12, CYB5R2, CYGB, CYP1B1, CYP26B1, DACT1, DCBLD2, DCHS1, DCLK2, DCN, DDIT4, DDIT4L, DDX3Y, DENND3, DEPP1, DEPTOR, DIPK1A, DKK2, DLGAP5, DMD, DMKN, DNAJB4, DNASE1L1, DNASE1L3, DNM1, DOK5, DPP4, DPT, DPYSL4, DSP, DUSP1, DUSP4, DUSP5, DUSP6, E2F7, EBF1, EBF2, ECM2, EDIL3, EEF1A2, EFEMP1, EFHD1, EGFLAM, EGR1, EGR2, EGR3, EIF1AY, EIF4EBP3, ELANE, ELFN1, ELN, ELOVL6, EMB, EMX2, ENC1, ENPP1, ENPP2, EPB41L3, EPDR1, EPHA5, EPHB6, EREG, ESM1, ETV5, EVI2A, EVI2B, EXTL1, F2R, F2RL2, FABP3, FAM107B, FAM167B, FAM174B, FAM20A, FAM43A, FAM89A, FBLN1, FBN2, FBXO32, FCRLA, FERMT3, FGD5, FGF7, FHAD1, FHL1, FHL2, FIBCD1, FLG, FLT1, FMOD, FNBP1L, FNDC1, FNIP2, FOS, FOSL1, FOXC2, FOXE1, FOXF1, FOXL2, FOXM1, FOXQ1, FOXS1, FRY, FST, FUCA1, FXYD1, G0S2, GABBR2, GAL, GALNT3, GALNT6, GASK1B, GBP2, GCNT1, GDF5, GDF6, GEM, GGT5, GINS2, GJA1, GNG2, GPAT2, GPC4, GPC6, GPR153, GPR37, GPR75-ASB3, GPRC5A, GPX3, GRAMD2B, GREB1L, GREM2, GRIA1, GRK5, GRP, GSTM4, GSTO2, GSTT1, GTSE1, H1-2, H3-3A, HAND2, HAPLN1, HAS2, HBG2, HCST, HEG1, HEPH, HES1, HES4, HFE, HGF, HLA-A, HLA-B, HNMT, HOXA11, HOXA13, HOXA7, HOXB13, HOXB2, HOXB3, HOXB4, HOXB5, HOXB6, HOXB7, HOXB8, HOXB9, HOXC13, HOXD3, HOXD4, HOXD8, HOXD9, HPCAL1, HRCT1, HRH2, HSD17B6, HSPA12A, HSPB7, HSPB8, HTR2B, HTRA3, ICAM4, ICAM5, ID1, ID3, ID4, IFI27, IFI30, IFI6, IFIT2, IFITM1, IGDCC4, IGF1, IGF2, IGF2BP3, IGFBP2, IGFBP5, IGFBP7, IGSF10, IL13RA2, IL18, IL1R1, IL20RB, IL27RA, IL32, IL7, IL7R, INA, INHBE, INMT, INPP4B, INSYN1, IQGAP3, IRX1, ISG20, ISL2, ISLR, ISM1, ITGA3, ITGA6, ITGA7, ITGA8, ITGB2, JMJD7-PLA2G4B, JUP, KCND2, KCNK1, KCNK2, KCNMB2, KCNN4, KCNS3, KCTD15, KDM5D, KIAA1671, KIF20A, KIF26B, KIF2C, KIT, KITLG, KLF4, KRABD1, KRT14, KRT16, KRT18, KRT19, KRT33B, KRT34, KRT7, KRT8, KRTAP1-1, KRTAP1-5, L1CAM, LAMA1, LAMA2, LAMA4, LAMA5, LAMB3, LAPTM5, LARGE1, LAYN, LBH, LCE2A, LCNL1, LDLR, LFNG, LGALS3BP, LGR4, LHX2, LIMCH1, LIPC, LMCD1, LMNB1, LMO7, LMOD1, LMX1B, LOC728392, LOXL4, LPXN, LRIG3, LRRC15, LRRC32, LRRN3, LRRN4CL, LSAMP, LTBP1, LTBP2, LUM, LURAP1L, LXN, LYNX1-SLURP2, LYPD6, LYPD6B, MAB21L1, MACIR, MACROH2A2, MAF, MAFB, MALL, MAN1A1, MAN1C1, MAP6, MARCKSL1, MATN2, MBP, MCAM, MEF2B, MEIS1, MEIS2, MEOX2, MEST, MFAP3L, MFAP4, MFAP5, MGP, MGST1, MKX, MLLT11, MME, MMP1, MMP10, MMP11, MMP3, MN1, MND1, MOCOS, MSC, MST1R, MSTN, MSX2, MT1A, MT1E, MT1M, MT2A, MTSS2, MUC1, MYH11, MYPN, MYZAP, NALF1, NCAM1, NCAPG, NCEH1, NDRG4, NEDD1, NEDD8-MDP1, NEFM, NEK2, NEO1, NES, NFKBIZ, NGEF, NGF, NKX2-6, NLGN1, NLGN4Y, NME1-NME2, NMT2, NMU, NPTX1, NR2F1, NREP, NRP2, NRXN3, NTF3, NTM, NTN1, NTN4, NTNG1, NUF2, NUSAP1, NXPH4, NYNRIN, OAF, OCIAD2, ODAD2, OLFM1, OLFM2, OLFML1, OLFML2A, OLFML3, OLR1, OPCML, OSBPL10, OSR2, OSTN, OXTR, P2RY11, PACSIN3, PADI2, PALM, PALMD, PAMR1, PAPPA, PAX3, PAX8, PBK, PBX1, PCBP3, PCDH1, PCDH10, PCDHGA10, PCDHGA11, PCDHGA12, PCDHGB7, PCOLCE2, PCSK1N, PCSK6, PDE1C, PDE4B, PDE5A, PDE7B, PDE9A, PDGFA, PDGFC, PDGFD, PDGFRL, PDLIM3, PDPN, PEAR1, PEDS1-UBE2V1, PENK, PF4, PGBD3, PGF, PHLDA1, PHLDA2, PI16, PIEZO2, PIM1, PIMREG, PITX1, PITX2, PKD1L2, PKDCC, PLA2G4A, PLAAT4, PLAC9, PLAT, PLAU, PLCB1, PLCB4, PLEK2, PLEKHG4, PLEKHG5, PLK1, PLPP2, PLPP3, PLPP4, PLPP7, PLSCR3, PLXNB1, PLXNB3, PLXNC1, PMEPA1, PNMA2, PNPLA4, PODN, PODNL1, PODXL, POPDC1, POPDC3, POSTN, PPAN-P2RY11, PPARG, PPFIBP2, PPL, PPP1R12B, PPP1R14A, PPP1R14C, PPP1R3C, PRAG1, PRC1, PRCD, PRELP, PREX1, PRICKLE1, PRKG2, PROS1, PRPS1, PRR15, PRR4, PRR5, PRSS12, PRSS23, PRSS3, PRUNE2, PSD3, PSG1, PSG2, PSG5, PTGDS, PTGER1, PTGER2, PTGER3, PTGER4, PTGES, PTGFR, PTGIS, PTGS1, PTGS2, PTK2B, PTN, PTPRB, PTPRN, PTTG1, PYCARD, QPRT, RAB11FIP2, RAMP1, RARB, RARRES2, RASGRP1, RASIP1, RASSF7, RDH5, RELN, RETSAT, REV3L, RGCC, RGS4, RGS7, RHOJ, RIN2, RIPK3, RIPOR2, RND3, ROBO2, RPL21, RPS10-NUDT3, RPS4Y1, RRM2, RSPO3, RSPO4, RTN1, RUNX3, S100A3, SAA1, SACK1D, SAMD3, SAMD5, SBSN, SCAMP5, SCARA3, SCFD2, SCG5, SCIN, SCN9A, SCRG1, SCUBE3, SDC1, SECTM1, SEL1L3, SELENOP, SELPLG, SEMA3A, SEMA3C, SEMA3F, SEMA6A, SERINC2, SERPINA9, SERPINB2, SERPINB7, SERPINE1, SERPINF1, SERPING1, SERPINI1, SERTAD4, SESN2, SESN3, SEZ6L2, SFRP1, SFRP2, SFRP4, SGCG, SGIP1, SGK1, SH2B3, SH2D4A, SHCBP1, SHROOM2, SIGLEC15, SIK1, SIM2, SIRAL2, SIX2, SKAP2, SLC14A1, SLC16A6, SLC1A3, SLC1A4, SLC1A7, SLC20A1, SLC22A15, SLC22A23, SLC24A3, SLC25A23, SLC2A5, SLC38A11, SLC38A4, SLC39A8, SLC40A1, SLC43A3, SLC4A11, SLC7A5, SLC7A7, SLC9A7, SLIT2, SMC4, SMO, SMYD3, SNCG, SNX9, SOCS1, SOCS2, SOD2, SORBS2, SORCS2, SORT1, SPAG5, SPEG, SPESP1, SPINK6, SPON2, SPP1, SPRY4, SRGN, SRPK3, SRPX, SSC5D, ST6GALNAC2, ST6GALNAC5, STAMBPL1, STAT1, STEAP1B, STIMATE-MUSTN1, STK32B, STMN1, STMN2, STMN3, STXBP2, SUSD2, SVEP1, SVIL, SYNGR2, SYNPO2, SYPL2, SYT1, SYT12, SYTL2, TACSTD2, TAFA5, TAMALIN, TBX1, TBX15, TBX2, TBX4, TCEAL7, TCF7L2, TEK, TENT5B, TENT5C, TES, TEX9, TFAP2A, TFPI2, TGFBI, TGFBR3, TGM2, THBS2, THNSL2, TICAM2, TIMP1, TIMP3, TINAGL1, TIPE3, TK1, TLR4, TM4SF1, TMEM130, TMEM200A, TMEM25, TMEM35A, TMEM59L, TMEM97, TMT1B, TMTC1, TMTC2, TNC, TNFAIP3, TNFAIP6, TNFRSF10C, TNFRSF19, TNFRSF21, TNFRSF25, TNFRSF6B, TNFSF4, TNFSF9, TNNC1, TNNT1, TNS3, TOP2A, TPD52L1, TPX2, TRH, TRHDE, TRIB2, TRIB3, TRIM14, TROAP, TSPAN13, TSPAN2, TSPYL2, TTC12, TTC32, TXNIP, TYMP, UACA, UBASH3B, UBE2C, UBE2T, UBL4B, UCHL1, UCN2, UCP2, UNC13A, UNC5B, URGCP-MRPS24, USP53, USP9Y, UTY, VAT1L, VCAM1, VEGFC, VEPH1, VIT, VSNL1, WFDC1, WNK4, WNT2, WNT5B, ZFAND5, ZFP36, ZFPM2, ZFY, ZIC1, ZIC4, ZNF385D, ZNF503, ZNF521, ZNF880, ZWINT
